Gene lists read by software from the paper's tables and supplementary files (Rummagene). Names were converted to human gene symbols, whatever the organism studied; row order is not kept.

Genes (13): POLE4, POLE, REV3L, POLD1, POLE3, POLA2, POLE2, POLD2, POLD3, PRIM1, POLD4, PRIM2, POLA1
Column: cancers-12-03489.nxml--Unnamed_6
Caption: alterations in the proofreading exonuclease domain caused by mutations in the POLE gene (see **Table 1**)  Nomenclature of subunits of yeast and human B-family DNA polymerases *Also Known As:PRIM1PRIM2POLA1POLA2POLEPOLE2POLE3POLE4POLD1POLD2POLD3POLD4REV3LhREV7

Paper: PMC7760166
